Gene lists read by software from the paper's tables and supplementary files (Rummagene). Names were converted to human gene symbols, whatever the organism studied; row order is not kept.

Genes (16): CCL5 CD163 CD274 CD86 CXCL10 HMGB1 IRF3 MICA NCAM1 SAE1 SENP3 STING1 SUMO1 TBK1 UBA2 UBE2I
Column: KONI_A_2602216_SM7651.docx-0-Antigen_target

Paper: PMC12710924
